Paper: PMC4660682
Source: Rummagene, which extracts columns of genes from supplementary tables. Genes are given as human symbols even where the study used another organism, and not in the table's order.

Column: 12967_2015_712_MOESM2_ESM.xls-Sheet1-Gene_name
Genes (457): A1BG, A2M, A2ML1, ABHD14B, ABI3BP, ACE, ACP2, ACP3, ACTB, ACTN4, ACY1, ADAMTSL2, ADGRF5, AFM, AGRN, AGT, AHCY, AHSG, AKR1B1, ALB, ALDH1A1, ALDH1L1, ALDOA, ALDOB, AMBP, AMY2B, ANGPTL2, ANPEP, ANTXR1, ANXA1, ANXA11, ANXA2, ANXA4, ANXA5, ANXA7, APOA1, APOA2, APOA4, APOD, APOE, APOH, ARSA, ASAH1, ASS1, ATP8B2, ATRN, AXL, AZGP1, B2M, BCAM, BGN, BHMT, BROX, BST1, BTD, C16orf89, C1RL, C3, C4A, C7, C9, CA1, CA2, CADM1, CADM4, CAPN1, CAPN7, CD14, CD160, CD177, CD248, CD276, CD300E, CD44, CD55, CD58, CD59, CD7, CD9, CDC42, CDH1, CDH11, CDH13, CDH15, CDH19, CDH2, CDH5, CDH6, CDHR2, CDHR5, CEACAM5, CEACAM7, CEL, CETP, CFB, CFH, CFHR2, CFI, CHL1, CLEC14A, CLEC3B, CLU, CNDP2, CNTN1, COCH, COL12A1, COL15A1, COL18A1, COL1A2, COL4A2, COL5A3, COL6A1, COL6A2, COL6A3, COLEC12, COMP, COPB2, CP, CPB2, CPD, CPE, CPM, CPN2, CPNE3, CPNE9, CPQ, CPVL, CRNN, CRYAB, CRYL1, CSF1, CSPG4, CST3, CST6, CTBS, CTSA, CTSC, CTSD, CTSG, CTSH, CTSL, CTSZ, CUBN, DCD, DCHS1, DDC, DDR1, DEFA1, DLK1, DNER, DPEP1, DPP4, DPP7, DSC2, DSG2, DSP, ECM1, EFEMP1, EFEMP2, EGF, EHD1, EIF6, ELANE, ENG, ENO1, ENPEP, EPHA7, EPHB2, EPHB4, EPHB6, EZR, F11, F2, FAM174A, FAM3B, FAT4, FBLN1, FBLN2, FBN1, FBP1, FCGBP, FCGR3A, FCN2, FGA, FGB, FGG, FGL2, FN1, FOLR1, FREM2, FSIP2, FSTL1, FUCA1, FUCA2, GAA, GALNS, GBA1, GC, GGH, GGT1, GINM1, GLA, GLB1, GLG1, GM2A, GNB2, GNS, GOLM1, GPC1, GPC4, GPI, GPRC5C, GPX3, GRN, GSN, GUSB, H1-4, H2BC12, H2BC26, H3-4, H4C1, HBA1, HBB, HEG1, HEXA, HEXB, HGFAC, HMCN1, HMCN2, HP, HPX, HRC, HRG, HSPA1L, HSPB1, HSPG2, ICAM2, ICOSLG, IDH1, IGF2R, IGFBP3, IGFBP7, IGLL1, IGLL5, IGSF8, IL18BP, IL1RAP, IL6ST, IST1, ITFG1, ITIH1, ITIH2, ITIH4, JAG1, JAM3, JCHAIN, KLK1, KLK2, KLK3, KNG1, KRT1, KRT10, KRT13, KRT2, KRT3, KRT9, LAIR1, LAMC1, LAMP1, LAMP2, LCAT, LCN2, LDHB, LDLR, LGALS3BP, LMAN2, LOX, LPA, LRG1, LRP1, LRP2, LSAMP, LTBP2, LTBP4, LTF, LUM, LYNX1, LYPD3, LYVE1, MADCAM1, MAN1A1, MANBA, MASP2, MCAM, MDH1, MEGF8, MELTF, MGAM, MIEN1, MME, MMP7, MMP9, MMRN1, MPO, MSLN, MUC1, MUC20, MUC6, MXRA8, NAGA, NAGLU, NCAM1, NCSTN, NECTIN2, NECTIN4, NEGR1, NEO1, NID1, NOMO1, NPC2, NPR3, NTM, NTRK2, OLFM4, OLR1, ORM1, PAPPA2, PCDH1, PCDH12, PCDH9, PCDHGC3, PCOLCE, PDCD6IP, PDGFRB, PECAM1, PGA4, PGD, PGK1, PGLS, PGLYRP1, PGLYRP2, PI16, PIGR, PIK3IP1, PIP, PKLR, PKM, PLA2G2A, PLAU, PLAUR, PLBD2, PLEKHG1, PLG, PLS3, PLXDC1, PLXDC2, PODXL, PRCP, PRDX1, PRDX2, PRDX6, PRG2, PRNP, PROCR, PROM1, PROZ, PRSS8, PSAP, PTGDS, PTGR1, PTPRG, PTPRJ, PTPRS, PTPRZ1, PVR, QPCT, QSOX1, RBP4, REG1A, RETN, RNASE1, RNASE2, ROBO4, ROR1, RTN4RL2, S100A6, S100A8, S100A9, SCGB1A1, SELENBP1, SELENOP, SEMA5A, SEMG1, SEMG2, SERPINA1, SERPINA2, SERPINA3, SERPINA4, SERPINA5, SERPINA6, SERPINA7, SERPINB1, SERPINB3, SERPINC1, SERPINF1, SERPINF2, SERPING1, SERPINI1, SH3BGRL3, SIAE, SIRPA, SIRPB1, SLC12A3, SLC44A2, SNRNP200, SORD, SORL1, SORT1, SPARCL1, SPINT1, SPP1, SRRM5, SULF2, TALDO1, TF, TFF2, TGM3, THBS1, TIMP1, TIMP2, TKT, TMEM106B, TMPRSS13, TMPRSS2, TNC, TNFRSF10C, TNFRSF1A, TNXB, TRHDE, TTR, TUBA1C, TXN, UBA52, UBR5, UMOD, VASN, VCAM1, VMO1, VPS4A, VPS4B, VTA1, VTN, WFDC2, XYLT1, YIPF3, YWHAZ, ZG16B
